Paper: PMC11534206
Gene lists read by software from the paper's tables and supplementary files (Rummagene). Names were converted to human gene symbols, whatever the organism studied; row order is not kept.

Column: pone.0313064.s001.xlsx-Sheet1-Common_name; pone.0313064.s001.xlsx-Sheet2-PDPK1
Genes (248): ABAT ABCB1 ABCC9 ACE ADORA1 ADORA2A ADORA3 ADRA2C AGTR1 AGTR2 AKR1A1 AKR1B1 AKR1B10 AKR1C1 AKR1C2 AKR1C3 AKR1C4 ALK ALOX5 ALOX5AP AMPD3 APP AR ATR AURKA AURKB AVPR1A AVPR2 BACE1 BACE2 BCL2 BCL2L1 BRAF CA1 CA2 CA4 CA6 CALCRL CCKAR CCKBR CCR1 CCR2 CCR9 CD38 CDK1 CDK2 CDK4 CDK5 CDK7 CDK9 CFD CHRM1 CHRM2 CHRM3 CHRM4 CHRM5 CNR1 CNR2 CRHR1 CSNK2A1 CTNNB1 CTSA CTSD CTSG CTSK CTSS CX3CR1 CXCL8 CXCR1 CXCR2 CYP17A1 CYP19A1 CYP3A4 DHODH DRD2 DRD3 DRD4 DUT ECE1 EDNRA EGFR EIF2AK2 ENPP2 EPHX2 F10 FABP1 FABP3 FABP4 FABP5 FAP FDFT1 FFAR1 FFAR4 FGFR1 FKBP1A FLT1 FLT3 FLT4 FYN GALR1 GALR2 GRIN2B GRM5 HDAC1 HDAC10 HDAC2 HDAC3 HDAC6 HDAC8 HIF1A HNF4A HRH2 HSD11B1 HSD17B2 HTR2C IGF1R IL6ST IMPDH2 ITGAV ITK JAK2 JAK3 JUN KCNA5 KCNH2 KDM2A KDM5A KDM5C KDR KIF11 KLK5 LDHA LDHB LIMK1 LRRK2 LTA4H LTB4R MAOA MAP2K1 MAP3K8 MAPK1 MAPK10 MAPK11 MAPK14 MAPK8 MAPK9 MCL1 MDM2 MERTK MET METAP2 MME MMP1 MMP13 MMP2 MMP3 MMP8 MMP9 MTNR1A MTNR1B MTOR NAMPT NPY5R NR3C1 NR3C2 OPRD1 OPRK1 OPRL1 OPRM1 P2RX3 PARP1 PDE10A PDE1B PDE1C PDE2A PDE3A PDE3B PDE4D PDE5A PDE9A PDPK1 PER2 PGR PIK3CA PIK3CB PIK3CD PIK3CG PIM1 PIM2 PIM3 PLA2G2A PLD1 PRCP PREP PRKCA PRKCB PRKCD PRKCG PRKCQ PSMB8 PSMB9 PTGDR PTGDR2 PTGER1 PTGER2 PTGER3 PTGER4 PTGES PTGS1 PTGS2 PTPN1 PTPN2 PTPN22 PYGL RARG RBP4 REN RET ROCK1 ROCK2 RORC RPS6KA3 RXRB RXRG SCN9A SLC16A1 SLC22A12 SLC22A6 SRC SRD5A1 SRD5A2 STAT3 SYK TACR1 TBXA2R TBXAS1 TGFBR1 THRA THRB TOP1 TRPM8 TTR TYK2 TYMS UTS2R VCP VDR YES1

Column: pone.0313064.s004.xlsx-10_top_ranked_targets_according-Unnamed_1
Genes (10): EGFR IGF1R JAK2 KDR MET PIK3CA PIK3CB PIK3CD SRC STAT3
